Source: Rummagene, which extracts columns of genes from supplementary tables. Genes are given as human symbols even where the study used another organism, and not in the table's order.

Genes (15): BACE2 CD36 CDKN1A CDKN2A CYP19A1 DDX27 FOXP3 IGF2 IGFBP4 KDM7A KPNA2 PLIN2 PTGS2 STAT3 ZMYND10
Column: main.nxml-Table_1-Target_gene_genome_region

Paper: PMC11930103
